Paper: PMC7850357
Source: Rummagene, which extracts columns of genes from supplementary tables. Genes are given as human symbols even where the study used another organism, and not in the table's order.

Column: IDRD_28_1872740.nxml--Unnamed_0
Caption: Zp (−mV) and Y3: In-vitro release after two hours (Q 2 h) (%) respectively. **Table 2**  Box–Behnken Design of the different prepared DZ-loaded cubosomal dispersion formulae and their measured responsesFormulationDC (% ± SD)F1F2F3F4F5F6F7F8F9F10F11F12F13F14F15
Genes (10): F10 F2 F12 F9 F11 F3 ATP5PF F8 F5 F7
